Paper: PMC8414903
Gene lists read by software from the paper's tables and supplementary files (Rummagene). Names were converted to human gene symbols, whatever the organism studied; row order is not kept.

Column: fcell-09-699304.nxml--Targets
Caption: is pivotally involved in ferroptosis (Harrigan et al., 2018; Rape, 2018; Figure 5 and **Table 1**)  Ferroptosis regulation by E3s and deubiquitylating enzymes (DUBs)OTUB1USP22BAP1USP7USP11USP14OTUD1
Genes (9): ATG16L1, GPX4, HMOX1, IREB2, LTF, NCOA4, SLC40A1, SLC7A11, TFRC

Column: fcell-09-699304.nxml--E3s
Caption: is pivotally involved in ferroptosis (Harrigan et al., 2018; Rape, 2018; Figure 5 and **Table 1**)  Ferroptosis regulation by E3s and deubiquitylating enzymes (DUBs)OTUB1USP22BAP1USP7USP11USP14OTUD1
Genes (11): FBXL2, FBXL5, FBXW7, HERC2, KEAP1, NEDD4, NEDD4L, PRC1, RNF217, SIAH2, TRIM26

Column: fcell-09-699304.nxml--DUBs
Caption: is pivotally involved in ferroptosis (Harrigan et al., 2018; Rape, 2018; Figure 5 and **Table 1**)  Ferroptosis regulation by E3s and deubiquitylating enzymes (DUBs)OTUB1USP22BAP1USP7USP11USP14OTUD1
Genes (7): BAP1, OTUB1, OTUD1, USP11, USP14, USP22, USP7
